Paper: PMC9220195
Source: Rummagene, which extracts columns of genes from supplementary tables. Genes are given as human symbols even where the study used another organism, and not in the table's order.

Column: biology-11-00858.nxml--Gene
Caption: data (Supplementary Tables S3 and S4). The nucleotide sequences of primers are provided in **Table 1**  Sequences of primer pairs for qRT-PCR in Fejervarya cancrivora and Fejervarya multistriataNFAT5AQP1AQP3AQP4BGT1SMITTAUTSGK1HSP70ARUT-Aβ-tubulin
Genes (10): SLC6A6, AQP3, AQP4, SLC6A12, AQP1, NFAT5, HSPA1A, AR, SLC5A3, SGK1
